Paper: PMC6131361
Gene lists read by software from the paper's tables and supplementary files (Rummagene). Names were converted to human gene symbols, whatever the organism studied; row order is not kept.

Column: mmr-18-04-3737.nxml--Gene
Caption: mitosis (module C, P=1.11E-03), and autophagic vacuole assembly (module D, P=1.11E-03, which involved MAP1LC3A; **Table III**)  Functions enriched for the genes involved in the 4 modulesCUL4A, DDB1DDB1PRKCAPRKCA, SCRIBSCRIBANAPC10ANAPC2ANAPC2, ANAPC10MAP1LC3A
Genes (11): ANAPC10, ANAPC2, DDB1, EED, MAP1LC3A, MTA3, PHF20L1, PRKCA, SCRIB, TAF15, UPF2

Column: mmr-18-04-3737.nxml--Gene_symbol
Genes (6): ANAPC10, ANAPC2, DDB1, MAP1LC3A, PRKCA, SCRIB
